Source: Rummagene, which extracts columns of genes from supplementary tables. Genes are given as human symbols even where the study used another organism, and not in the table's order.

Genes (10): CSRNP3 FKBP14 NF1 PIAS4 PLIN5 PPIL2 RNF31 SRR TRPS1 ZMAT3
Column: 12859_2016_Article_1210.nxml--Adaptive_lasso
Caption: the replaced models, to measure the percentage of loss in prediction. In Tables 5, **6**  Selected genes from lasso and each bag type (B1, B2, B3) based on biological reasons and PMSE and averaged PMSE over 100 bootstrap samples (B-PMSE) in the test dataRARACCHCR1ESR1CSRNP3BMPR2VDRFLRT2KDM4ALOC642852WHAMML1 /// WHAMML2CSNK1G3PIAS4RHOSRGAP3GLP1R GSRRTRPS1ZMAT35.8105.053

Genes (18): ADAMTS2 BMP5 BMP7 CCHCR1 ESR1 FAF1 NF1 OSTM1 PDGFA PLIN5 PPARA RNF31 RUNX2 SFRP1 SLC44A1 SMAD3 SPTBN1 ZMAT3
Column: 12859_2016_Article_1210.nxml--Bag_type_B1

Genes (17): ADAMTS2 BMP5 BMP7 CCHCR1 ESR1 FAF1 HGF NF1 OSTM1 PDGFA PPARA RNF31 RUNX2 SFRP1 SPTBN1 SRR ZMAT3
Column: 12859_2016_Article_1210.nxml--Bag_type_B2

Genes (15): BMPR2 CCHCR1 CSNK1G3 CSRNP3 ESR1 FLRT2 KDM4A PIAS4 RARA RHO SRGAP3 SRR TRPS1 VDR ZMAT3
Column: 12859_2016_Article_1210.nxml--Bag_type_B3

Genes (16): CCHCR1 CRYGS CSRNP3 FAF1 FKBP14 FLRT2 KDM4A MAPK8 NF1 PIAS4 PLIN5 PPIL2 RNF31 SRR TRPS1 ZMAT3
Column: 12859_2016_Article_1210.nxml--Lasso

Paper: PMC5010709
